Paper: PMC11402327
Gene lists read by software from the paper's tables and supplementary files (Rummagene). Names were converted to human gene symbols, whatever the organism studied; row order is not kept.

Column: mmc10.xlsx-File_8_Ranking_of_genes_by_Cyt-Unnamed_1
Genes (10): EGFR PTGS2 MTOR RELA STAT3 ESR1 AKT1 BCL2 NFKB1 CTNNB1

Column: mmc5.xlsx-Ellagic_Acid-Common_name
Genes (96): CYP19A1 NUAK1 ESR2 SLC16A3 AKR1B1 TERT PIM1 HSPA1A ERN1 PLK1 CYP1A2 PTK2 ERBB2 OPRK1 PTGS2 MAOA SLC6A3 NTRK2 CA4 SRC SNCA PON1 AXL SQLE AR CNR1 CES2 LCK XDH CA2 INSR SIRT1 SHBG HSD17B3 ESR1 MAP3K8 ALOX5 LYN PFKFB3 AKR1C1 TEK GSK3B EGFR CA7 CSNK2A1 PDE4D CA12 GRK6 DAO GPR35 CA6 GSR AURKB CA5A MIF CA5B BCHE FLT4 CBR1 GPR55 STS FGR CA1 CA9 CYP1B1 ALK KCNA5 EPHB4 SRD5A1 CA13 ALDH2 ALOX15 NFKB1 PLK4 MAOB PTPN1 AKT1 AURKA BACE1 CA14 DYRK1A APEX1 CNR2 MET TTR BRAF AKR1C3 FYN IKBKB CA3 KDR ACHE IGF1R KCNA3 NQO1 PDGFRB

Column: mmc5.xlsx-Ferulic_Acid-Common_name
Genes (97): F2 EDNRA PTPN2 CAMKK2 ADA NQO2 MMP2 SLC13A5 KDM4A MMP9 TTR CA1 HSD11B1 NGFR CA9 ABCG2 LCK CYP1A1 DYRK1B BACE1 MAPT PTPN1 CA7 F3 ESR2 CA14 FTO PYGL AMPD3 RELA TUBB1 GSK3B MAPK8 PRKCE SLC6A3 OGA FBP1 CYP1A2 CA5A DAO TOP2A AHR CA4 KDM3A SLC6A2 CYP1B1 AKR1B1 ALPL PYGM ALOX5 ALOX15 ABCB1 AKR1C4 KMO CTNNB1 EGFR CA6 ACE CA12 DTYMK KDM4C NOS2 AKR1B10 CA2 MET CPA1 MIF PARP1 MMP1 APP CA3 MAOB PTGS2 CA5B TPMT IGFBP3 MAOA NOX4 AKR1C3 GLO1 CA13 FYN PTGDR2 TLR9 KDM6B TLR4 ECE1 TUBB3 NFE2L2 KDM2A STAT3 MME PTGS1 SLC16A1 REN KDM4E ACLY

Column: mmc5.xlsx-Kaempferol-Common_name
Genes (98): MMP2 AXL CA6 MMP12 MMP3 AKR1C3 AVPR2 CA7 CA2 CFTR PLK1 PARP1 AKR1C2 CDK2 MPG HSD17B2 AKR1C4 SLC22A12 ABCB1 PFKFB3 HSD17B1 ADORA2A CA3 NEK2 SRC TNKS2 GSK3B CA12 ESR1 CYP1B1 GLO1 ADORA1 PYGL DRD4 GRK6 AKR1B1 TNKS CDK1 IGF1R AKR1A1 CYP19A1 MPO PIM1 APP AKR1B10 PTK2 CA1 TYR NOX4 PTGS2 SYK ESR2 ALOX12 ALOX5 AURKB AHR F2 CA5A MET CAMK2B EGFR NEK6 CA9 PTPRS BACE1 CD38 ABCC1 ALK MAOA PKN1 ALOX15 MMP9 NUAK1 ACHE AKT1 FLT3 XDH GPR35 DAPK1 MMP13 CSNK2A1 CDK6 KDR AKR1C1 TOP1 CA13 ESRRA TERT PIK3R1 PLA2G1B AMY1A CA14 TTR ARG1 CXCR1 MAPT ABCG2 CA4

Column: mmc5.xlsx-Genistein-Common_name
Genes (97): PPARA HTR2C CA5B MIF PPARG CA13 CA2 CA14 F10 CA4 TBXAS1 AKR1B1 ESRRB ALDH2 HSD17B2 SLC6A2 CBR1 IGF1R CA6 PTPRS EGFR CDK6 PLK1 TOP1 CYP1B1 ESRRA PTP4A3 SNCA ALK MAOB ACHE CA12 MMP9 IGFBP1 MMP12 PLAT IL2 FLT3 TLR9 MCL1 CA5A ABCG2 PTPN1 PFKFB3 ARG1 ESR2 ABCB1 CYP19A1 CA3 MGAM SYK HTR2A PTGS1 TTR IGFBP4 IGFBP5 MAOA IGFBP3 NOX4 AURKB TNKS2 CA9 CA1 PIM1 ALOX5 CRHR1 AHR CFTR GLO1 GSK3B IGFBP6 CD38 ADORA2A TNKS ALOX12 CSNK2A1 MMP2 TYR PON1 ALOX15 BAD STS AKR1B10 HSD17B1 ADORA1 ABCC1 KDR ESR1 AXL PLAU CA7 PTGS2 XDH MET PARP1 APP IGFBP2

Column: mmc5.xlsx-Luteolin-Common_name
Genes (98): SRC AKR1A1 EGFR PLK1 HSD17B2 PTK2 PYGL ESR1 AHR DRD4 AKR1B10 MMP13 CYP1B1 MPO GPR35 MMP9 MMP3 PLA2G1B MMP2 ABCG2 CAMK2B FLT3 CA5A ACHE ALOX12 CA6 AKR1B1 AVPR2 IGF1R ALK ADORA2A PTGS2 AKR1C2 ABCC1 CA14 AXL CFTR TOP1 HSD17B1 ADORA1 ALOX5 PTPRS BACE1 PIK3R1 GSK3B SYK CA1 NEK6 TNKS ALOX15 MET PARP1 KDM4E MMP12 KDR ESRRA APP DAPK1 CDK2 AKR1C3 ABCB1 NEK2 GLO1 F2 CSNK2A1 TNKS2 PFKFB3 AR CD38 CXCR1 XDH CA13 AKR1C4 NOX4 TTR PLG CA9 PIM1 CDK6 GRK6 CDK1 CA4 TERT AURKB AKT1 ARG1 CA12 AKR1C1 CA7 TYR CA3 PKN1 AMY1A CYP19A1 CA2 NUAK1 MAOA ESR2

Column: mmc5.xlsx-Naringenin-Common_name
Genes (96): HNF4A AKR1B1 ALOX12 CDK4 MMP3 F3 DYRK1A CA1 ERN1 SNCA PTGER1 PLA2G5 PTGER2 VCP ADORA3 ESRRB DUSP3 VEGFA WEE1 ESR1 CA5B SHBG HSD17B1 PLA2G1B NQO2 KIT LCK CA2 IGFBP3 SRC SIRT2 KLK1 DYRK1B CBR1 PPARG IGF1R CA12 CLK1 CA6 SERPINE1 CES2 ABCC1 KLK2 CA7 YWHAG PLA2G10 MMP9 CA4 PIK3CA MAOB CYP2C9 BCHE GRK2 CYP3A4 MMP2 CA3 PTGS1 TAS2R31 CTSB SLC5A2 AURKA POLB ADORA1 GRM5 PTGER3 ABCG2 BCL2 GSK3B NOX4 INSR CA9 PLA2G2A SYK CYP1B1 AKR1C3 KDR PGF HSD17B2 FGFR1 BCL2L1 CHRNA7 CA13 CA5A MET PIK3CB CYP19A1 RXRA MMP13 EDNRA CES1 ESR2 HSD17B14 APP MMP12 ESRRA BACE1

Column: mmc5.xlsx-Quercetin-Common_name
Genes (98): CYP1B1 IGF1R F2 AKR1C3 EGFR AURKB PIK3CG INSR MAOA CYP19A1 TTR MET CDK1 AKR1C1 FLT3 AKR1B10 TNKS2 AVPR2 PKN1 AKR1C2 ACHE APP ABCC1 HSD17B1 TERT NUAK1 CA12 ADORA2A TOP1 TYR GPR35 CSNK2A1 ALOX5 CDK6 APEX1 CD38 AKT1 GLO1 AKR1B1 CA4 DRD4 XDH PTK2 MMP12 MMP3 PYGL ESRRA PIK3R1 CA14 MYLK ALOX12 NOX4 ADORA1 CA6 CA7 KDR MPO AHR NEK2 AXL CA3 GSK3B ARG1 CXCR1 ALOX15 KDM4E CDK2 CA2 BACE1 SYK AKR1A1 PARP1 PIM1 MMP13 SRC TNKS ABCG2 CA13 DAPK1 CA9 PLA2G1B SLC22A12 PTPRS TOP2A ALK AKR1C4 MMP2 MPG ABCB1 NEK6 CAMK2B ESR2 MAPT HSD17B2 CA5A MMP9 PLK1 CA1

Column: mmc5.xlsx-Apigenin-Common_name
Genes (98): APP ALOX5 AHR SLC22A12 PIK3R1 CSNK2A1 ALOX15 AVPR2 ABCB1 HTR2C MMP3 DRD4 KDM4E TOP1 GSK3B CA12 ADORA2A TNKS CFTR TERT CDK1 PLG PTPRS CYP1B1 MMP9 HSD17B2 MMP13 AXL SRC ADORA1 TTR GPR35 DAPK1 LCK CYP19A1 XDH PTGS2 HSD17B1 AKR1B1 ARG1 ST6GAL1 CA7 EGFR CAMK2B TNKS2 PKN1 GLO1 CA2 ACHE PIM1 NEK6 CA6 PARP1 MMP12 ALK AKR1B10 ADORA3 GRK6 FLT3 AURKB ALOX12 CDK2 CA14 CA3 MPO CBR1 BCHE CDK6 PYGL MPG CXCR1 KDR NAE1 PTK2 SYK AMY1A NOX4 TYR CD38 CA1 ABCC1 TBXAS1 IGF1R CA9 ESRRA PFKFB3 F2 PLK1 ESR2 CA4 ESR1 MAOA NEK2 AKT1 MMP2 AR MET ABCG2

Column: mmc5.xlsx-Resveratrol-Common_name
Genes (98): CLK1 PTK2B CA2 HSD17B14 LCK CYP17A1 MAPT CYP2C9 WEE1 CA5B CYP3A4 MMP9 PDPK1 NOS2 ESRRB HSD17B1 CAPN1 CA1 IGF1R MTOR AKR1B1 IGFBP3 TUBB3 BCL2 ABCB1 DYRK1B BCL2L1 CYP19A1 CBR1 INSR ERN1 PIK3CA TYR CA4 F10 ABL1 HDAC8 ALOX5 APP NOS1 CYP2C19 AR ESR2 CA6 CA7 DUSP3 KIF11 FLT3 PTPN1 SHBG EGFR NOX4 CALM1 MMP2 NOS3 ESRRA HTR1A CA5A CYP1A1 CA3 ADCY5 CYP1A2 MAOA TTR RAF1 F3 PIK3CB ALOX15 LTB4R VCP TYMS NQO2 KIT PTGS1 MMP1 DYRK1A AHR RELA CA9 CYP1B1 PLAT DRD2 PTGS2 TUBB1 HDAC2 SYK CA13 CYP11B2 SRC SLC6A2 CYP11B1 ESR1 CA12 HSD17B2 YWHAG ABCC1 LIMK1 CA14

Column: mmc5.xlsx-Pterostilbene-Common_name
Genes (94): ACVR1B CYP2C9 RELA FRK RAF1 HDAC1 TNIK TUBB1 MAPK14 SLC6A2 CA6 MAPT CA14 SLK DCTPP1 HDAC3 NLK EGFR GAK PRKACB CYP17A1 MAPK9 PIK3CB HDAC6 CA12 WEE1 HSD11B1 STK32B APP CA3 ALOX5 CA5B RIPK2 LCK MIF PIK3CA HMGCR CDC42BPG RPS6KA1 AHR TTK PTGS2 ELANE ACVR2B QPCT DDR2 SYK CYP11B1 STK36 CIT CYP1B1 ABCB1 CYP11B2 EPHA6 CA9 PTK6 CYP19A1 CHEK1 DDR1 COQ8B CYP3A4 TUBB3 RPS6KA6 CA2 MAPK8 MAP2K2 CDC42BPB LATS2 CYP1A1 MAPK11 CSNK1D GCGR HTT CSNK1A1L FLT3 CA7 PRKACA MAPK10 MAOA ESR1 MAPK12 BRD4 CA1 CSNK1E DYRK1A PTGS1 CA4 COMT CA13 BRAF NQO2 CYP1A2 CA5A CYP2C19

Column: mmc7.xlsx-Sheet1-duplicates_removed_polyphenols; mmc7.xlsx-Sheet1-polyphenols
Genes (329): DDR1 ST6GAL1 ACVR2B ACVR1B MAPK8 PTK6 HTR1A PIK3CA FGFR1 GRK6 PIK3CB CA4 RPS6KA1 SLC5A2 MMP13 FBP1 TNKS2 DTYMK DYRK1A BACE1 RPS6KA6 BCL2L1 FLT4 CPA1 ERBB2 CA5B MPO EDNRA ECE1 FLT3 HNF4A MMP1 SLC13A5 AKR1A1 GAK LATS2 CA12 OGA PLG NTRK2 TNKS AKR1C4 PTGER2 ALK ALPL AKR1C3 TYR AMPD3 KLK1 ADORA3 VCP HSD17B14 ESRRA PRKCE FTO TUBB1 PARP1 CD38 CDK6 SLC6A2 RIPK2 CLK1 CHEK1 EPHB4 MAPT CRHR1 GLO1 COMT MYLK TOP1 PIK3R1 KDM4C ESRRB KDM4E CDC42BPB PLK1 FRK AVPR2 HDAC2 NEK6 CA13 ADORA1 GCGR CSNK1D AKR1C2 REN CYP19A1 IGFBP6 ALOX5 CIT PLA2G5 F2 STAT3 IKBKB BRAF SHBG EPHA6 AURKB OPRK1 DCTPP1 CYP1B1 KDM6B DAO NQO2 CXCR1 CA7 KCNA5 PPARG ALOX15 TBXAS1 TLR4 HDAC3 PLA2G10 PYGM BCL2 BAD MIF IL2 MAPK12 CYP2C19 MAP3K8 PYGL LCK CES1 ESR2 APEX1 ELANE POLB CAPN1 IGFBP5 BCHE CSNK1A1L PLAU SLC16A1 CA1 NOS1 HDAC8 CDK4 PRKACA LTB4R CYP17A1 MMP12 RAF1 ADCY5 DAPK1 PTGDR2 CA2 AR NFKB1 LIMK1 PTGER3 CYP1A2 AKR1B1 CYP3A4 EGFR GSK3B CNR2 SLC16A3 ACHE SERPINE1 HSD11B1 IGF1R MTOR SQLE ABCC1 SLC22A12 CFTR CDC42BPG KDM4A HDAC6 PLA2G2A STK32B IGFBP2 VEGFA PTGER1 AMY1A SIRT2 MMP9 AHR NLK MAOB NOS3 PLA2G1B MAPK10 PTPN1 TEK MET CALM1 CSNK1E GRK2 AXL SYK YWHAG PIK3CG MAP2K2 ADA MCL1 PTP4A3 ESR1 NQO1 BRD4 MMP3 MMP2 KIF11 KDR MME PKN1 CHRNA7 APP FGR CDK1 ALOX12 SNCA TTR PDPK1 GPR35 HSD17B1 HMGCR PDE4D WEE1 CA14 AURKA IGFBP1 PTPRS KDM3A KCNA3 TNIK PGF KLK2 TOP2A CSNK2A1 CYP2C9 NUAK1 TAS2R31 NGFR DDR2 NOS2 CYP11B1 PTGS2 ABL1 MAPK11 CA6 MAOA HTR2C ABCB1 AKR1B10 CA3 DYRK1B STS GRM5 RELA TERT GPR55 SLK F3 STK36 PTK2B NFE2L2 ERN1 ARG1 TLR9 ABCG2 DRD2 INSR CAMK2B HSD17B3 IGFBP3 MGAM KDM2A PIM1 CNR1 MAPK9 LYN PTGS1 FYN ACLY HTT TPMT GSR ALDH2 CAMKK2 QPCT PTPN2 AKT1 PLAT SRC PDGFRB ACE DRD4 XDH CES2 AKR1C1 NEK2 HTR2A COQ8B IGFBP4 PTK2 HSPA1A CTNNB1 PON1 MPG KIT PLK4 RXRA HSD17B2 CDK2 SIRT1 DUSP3 CBR1 NOX4 F10 PPARA TTK CTSB TUBB3 CYP11B2 CYP1A1 SRD5A1 NAE1 ADORA2A CA5A CA9 SLC6A3 PRKACB HDAC1 PFKFB3 TYMS MAPK14 KMO

Column: mmc7.xlsx-Sheet1-AD_and_polyphenols
Genes (203): MIF DRD2 CRHR1 MAPK10 GLO1 ERBB2 STAT3 KIF11 NFE2L2 HTT CA2 OGA HDAC1 CHEK1 CSNK2A1 VCP MMP2 GRK2 PTK2B STK32B SLC6A3 SHBG PLG MCL1 PTPN1 MAP2K2 CSNK1D PDE4D DAPK1 RAF1 HTR2A EDNRA PRKACA OPRK1 PLAT MMP1 CALM1 HMGCR PTGS2 PARP1 ACE MAPT DYRK1A CSNK1E ABCB1 GSK3B SQLE EGFR NQO2 MAPK8 ST6GAL1 LCK KDR ECE1 HTR1A HDAC6 GRM5 IGF1R CAMKK2 NOS3 BCHE CTSB SIRT2 QPCT ELANE ABCC1 AVPR2 CAPN1 ABL1 SNCA PRKCE NAE1 CYP3A4 PTGER2 TLR9 DAO CYP17A1 BACE1 ALOX12 COMT HSPA1A PPARA MTOR IGFBP5 FLT4 CYP1A2 NFKB1 NOS2 PTGER3 SLC6A2 SLC5A2 MME CHRNA7 AKT1 WEE1 HDAC2 PLA2G2A AKR1C4 VEGFA MGAM PDGFRB AKR1A1 HTR2C ABCG2 CFTR INSR CYP2C19 PIK3R1 MMP3 KMO CIT CYP19A1 GSR CES1 IGFBP1 ADORA2A MAPK9 PLK1 CDK1 IKBKB FGFR1 ALOX5 SLC16A3 ALDH2 PFKFB3 MMP9 HSD11B1 F3 APP ERN1 CLK1 BCL2 PGF ESR1 CES2 NGFR BRD4 TTR ADORA1 HNF4A MMP13 SIRT1 IGFBP3 APEX1 MET SLC16A1 CNR2 CTNNB1 RXRA KDM4A CD38 TLR4 HSD17B1 PIK3CA AHR PLA2G1B CNR1 PTGS1 HDAC3 TYR ADA REN FYN POLB IGFBP2 PON1 DRD4 CDK4 CYP2C9 AKR1C2 SYK STS PRKACB ESRRA NOS1 MAOB NOX4 PIK3CG RELA MPO ESR2 DDR1 SERPINE1 LYN PPARG ALOX15 IL2 MPG PLAU MAPK14 CXCR1 ACHE PIK3CB NQO1 FTO AR F2 TERT PTGER1 ARG1 NTRK2 FRK MAOA

Column: mmc8.xlsx-Sheet1-node1
Genes (189): CTNNB1 CYP3A4 SLC6A2 F2 HSPA1A NOS3 SLC16A1 CAMKK2 GRK2 ACE NOX4 IGFBP2 CALM1 DUSP16 BCL2 CD38 LYN ABCB1 PTGER3 PFKFB3 MPO SERPINE1 BCHE AKR1C2 PIK3R1 MAPK8 ALOX15 PTK2B NFKB1 ALOX12 MMP9 ECE1 PIK3CA CLK1 MME ADA PRKCE PPARG GLO1 COL18A1 CXCR1 MMP13 PDE4D SNCA DYRK1A PTGER1 ACHE F3 ESR2 GSK3B NQO1 CSNK1E SLC5A2 ABCG2 HTT PGF PRKACA MMP3 SLC6A3 HDAC2 MGAM MAPK9 HNF4A CTSB FTO KMO IGFBP3 NFE2L2 PLG PTGS2 MAPT CES1 HTR2C HSD17B1 FLT4 GSR CDK1 CAPN1 ERBB2 SIRT2 CES2 ADORA1 MMP2 MAOB AR ELANE GRM5 CYP17A1 DDR1 IGF1R IKBKB BRD4 SQLE FYN PARP1 APEX1 HMGCR ALOX5 EDNRA MIF CYP2C19 FRK STAT3 AKR1A1 MMP1 CYP19A1 PTPN1 ALDH2 PIK3CG HSD11B1 FGFR1 MAPK14 KDM4A OGA PTGS1 ABL1 INSR PRKACB HTR1A SHBG SYK PDGFRB HDAC6 CSNK2A1 DAO RXRA PON1 MAP2K2 NTRK2 MCL1 SIRT1 ABCC1 ESRRA CNR1 ESR1 REN MTOR DRD4 PLAT APP MPG MET MAOA RELA AKR1C4 KIF11 CHEK1 TTR CRHR1 HDAC1 PLAU IL2 PLA2G1B LCK CFTR IGFBP5 AKT1 ERN1 NOS1 CDK4 TERT HDAC3 PIK3CB CYP2C9 NAE1 TLR4 PLA2G2A PTGER2 AHR IGFBP1 BACE1 EGFR ADORA2A KDR HTR2A PLK1 ARG1 CIT NGFR CSNK1D DAPK1 COMT DRD2 AVPR2 NOS2 PPARA CA2 RAF1 CYP1A2

Column: mmc8.xlsx-Sheet1-node2
Genes (193): COL18A1 STS KMO POLB ALOX15 NOS1 SQLE HDAC1 PGF SLC5A2 MMP1 BRD4 ACHE PON1 SLC6A2 ALOX5 IGFBP2 ESR1 DAO MMP2 MTOR CAPN1 EGFR DAPK1 SNCA CDK4 IGFBP5 CYP2C19 MIF DRD4 CXCR1 RXRA ABCC1 ERN1 DRD2 ST6GAL1 TERT KDR CYP1A2 PARP1 CSNK1E IKBKB MMP9 MAOB AKR1C4 RAF1 IGF1R CYP2C9 NOX4 HSPA1A BCL2 ABCG2 CA2 DYRK1A PPARA HTR1A IGFBP1 GSR IGFBP3 CHEK1 AVPR2 APEX1 PIK3CG PDE4D SLC16A3 PLAT CSNK2A1 MAPK9 NFE2L2 MMP13 PLG LYN CTSB FLT4 CD38 QPCT SHBG KDM4A NTRK2 HNF4A SIRT1 PRKACA PTK2B ESRRA NAE1 PTGS1 MGAM MCL1 ECE1 PPARG HTR2C ELANE FTO CYP3A4 MME STAT3 F3 PTGER3 HSD17B1 KIF11 PDGFRB HMGCR REN CNR2 PFKFB3 MAPK8 LCK BACE1 ABL1 ADORA2A APP FGFR1 PTGER2 CRHR1 CFTR AR CTNNB1 FYN SIRT2 VCP HTR2A EDNRA MET TYR AKT1 SERPINE1 NQO2 SLC6A3 ADORA1 HDAC2 ALDH2 ARG1 ESR2 RELA CSNK1D PIK3R1 PRKACB PTGS2 GSK3B CAMKK2 HSD11B1 TTR MPG CYP19A1 HTT OGA MPO PTGER1 GLO1 NOS3 PLK1 PLA2G1B CALM1 GRK2 PIK3CB NGFR MAOA WEE1 TLR4 PTPN1 PRKCE F2 HDAC6 CHRNA7 INSR ERBB2 HDAC3 IL2 CES2 PIK3CA SYK COMT PLAU CES1 CDK1 MMP3 GRM5 MAPT BCHE CNR1 NFKB1 SLC16A1 NQO1 ADA DDR1 PLA2G2A MAP2K2 CYP17A1 TLR9 NOS2 CIT MAPK14 FRK

Column: mmc9.xlsx-File_7_PPI_Network_analysis_by-name; mmc9.xlsx-File_7_PPI_Network_analysis_by-shared_name
Genes (201): CNR1 NAE1 ALOX5 PON1 ESRRA MIF PLAT CTNNB1 ADA MGAM OGA TLR9 DYRK1A NOS1 PTGS2 BRD4 DDR1 CRHR1 MET IL2 GRM5 HNF4A NQO2 ALDH2 NGFR HMGCR CAPN1 HSD17B1 HDAC6 CSNK2A1 CFTR NQO1 PPARG NOS2 SLC6A3 MAOB HDAC1 DUSP16 HTT PTGER2 DAPK1 FLT4 PRKCE AR PIK3CG INSR CLK1 ARG1 TERT PLA2G1B VCP HDAC2 QPCT STAT3 DRD2 RAF1 IGFBP2 EGFR SLC16A1 PTGS1 CALM1 CDK1 GSK3B CYP2C9 CA2 F3 WEE1 MMP1 F2 PDE4D HTR2A CYP17A1 LCK SQLE PPARA NFKB1 ERN1 MMP3 CYP2C19 IGFBP5 ABCG2 MAOA COL18A1 CDK4 ADORA1 SLC5A2 ACE FTO KDR EDNRA COMT ERBB2 CTSB TYR MAPK9 ABCB1 NTRK2 REN HDAC3 MME ABL1 CHRNA7 PIK3R1 PLA2G2A MCL1 BCL2 AHR PRKACB SIRT2 CAMKK2 KMO AKR1A1 NFE2L2 MMP2 PIK3CB APEX1 ST6GAL1 MMP13 LYN CXCR1 HTR2C PTGER1 IGF1R CES2 PARP1 HSPA1A SLC6A2 CES1 BACE1 SNCA PDGFRB CHEK1 MAPK14 ELANE CD38 FYN PTGER3 SHBG PTK2B DRD4 AKR1C2 CYP3A4 MTOR AKR1C4 STS PGF KIF11 CYP19A1 PLK1 PRKACA SERPINE1 ECE1 ACHE NOS3 PLAU PTPN1 AKT1 APP HTR1A FGFR1 GLO1 CSNK1E GRK2 ABCC1 MPG MAPT RXRA ALOX12 TTR ESR2 AVPR2 HSD11B1 CIT BCHE DAO KDM4A CNR2 MAPK8 NOX4 ADORA2A RELA MMP9 TLR4 MAP2K2 PFKFB3 PLG GSR CSNK1D IGFBP1 PIK3CA ESR1 FRK IGFBP3 SYK ALOX15 CYP1A2 MPO IKBKB SIRT1 SLC16A3 POLB
